Paper: PMC4682088 (part 1 of 2)
Gene lists read by software from the paper's tables and supplementary files (Rummagene). Names were converted to human gene symbols, whatever the organism studied; row order is not kept.

Column: mmc2.xlsx-LCMSMS_experiment-Unnamed_14
Caption: stem cells and 119 proteins in differentiated cells (t test, p value < 0.01; **Table S1**)  Table S1. LC-MS-MS Experiment to Identify In Vitro hCOSC-Enriched Proteins
Genes (1895): NFKB2, GGH, SLC39A10, COMT, COX5A, SF3A2, MAP4K4, PIGR, HGS, MT-CO2, UACA, ZNF326, GEMIN5, ANP32A, ABCC3, EZR, UBE3A, DHRS7, RUVBL1, COPS4, CNNM4, LONP1, DAZAP1, RPL10A, PSMD5, SAE1, RPS24, PSMC1, PSMA2, PSPC1, MYO1A, SLC27A2, ARFIP1, GNPAT, B4GALT1, PPID, RPL24, NUDCD1, EPN1, USP9X, TTLL12, RRBP1, STAM2, QSOX1, UBA6, SH3GLB2, U2SURP, PRCP, ZC3H18, PC, EPCAM, RPS9, PSMA1, PABPC1, NCKIPSD, LIMA1, ARHGAP17, TUBB, COL17A1, RCN2, MAN2B1, MAP4, WDR12, NAPA, HM13, RAB3GAP1, PELO, GALNS, RPS12, PDXDC1, CTNNB1, KHSRP, NELFB, PKP2, MTDH, RPS10, ATP1B1, NCLN, LGALS4, KLK10, STIP1, MUC12, UBR4, STOML2, ARFGAP1, RUVBL2, NDUFS8, RPL14, CNPY2, OTUB1, SRPRA, RCOR1, EIF2S1, REEP5, MATR3, NUP160, SF3B5, RAB18, TAF9, SEPTIN11, PSMC6, ACSS2, SCO2, SACM1L, HDGF, AKAP9, TUBB3, LARP4, PDIA3, ZYX, ALDH1B1, USP10, PDZD8, RPL6, CANX, KLK6, PIH1D1, TNIP1, HNRNPD, NMI, DDR1, CAPS, FTL, UBR7, SNX1, GLYR1, ITGA3, LAMB2, RARS2, SLC25A11, CYB5B, PSMD12, ARL6IP5, LRG1, CASP14, MFGE8, HPCAL1, LPIN3, GSDMD, DLST, RPL15, FLNB, GTPBP4, CES2, SF3A3, PPP4R3A, CAST, AP2A2, ANKS1A, YJU2, VCL, NBAS, DSP, MRPL46, ERAP1, TCF25, RPS25, ATP6V1B2, TXNRD1, OSBP, DCK, NHLRC3, LRSAM1, UBE2Q1, ALKBH7, RAB5C, PRADC1, ASCC2, CUL2, ACTN1, VAT1, RALA, GDA, AP1S1, TEX264, EGFR, CPD, HNRNPAB, PRKD2, PRKAA1, TF, MINPP1, LIPA, LMNB1, MSI2, ELOC, ILF2, TNPO3, LRBA, DDX3X, PEPD, PRPF31, SHMT2, SYNCRIP, SQOR, SKIC2, FLNA, BZW2, NSDHL, CGN, TIAL1, PSMC2, PSME2, DCAF8, SRP9, API5, MESD, DDX6, RTN4, RARS1, CSDE1, YWHAH, DDX39B, GIPC1, NOB1, SNX2, FKBP15, CTNNBL1, CEP78, PPFIBP2, SF3B3, TIMM44, PSME1, EFTUD2, KDM3B, HNRNPUL1, TAF15, MUC13, THEM6, S100A10, CAND1, PA2G4, PRKAB1, RPL8, TAP1, HNRNPK, STAM, SHTN1, SRI, EFNB1, RANBP2, MAP7, ADD3, UBR1, RPLP2, TST, ST14, HUWE1, RMDN1, RNF20, ICA1, PPP1CA, PEF1, RPL37A, WASL, PANK4, IPO7, BAG2, GRB2, PKP3, CCDC47, CPVL, CDH3, VILL, PPL, PSMD1, CKAP4, STUB1, SUPT16H, SLC44A1, BTF3L4, UBA3, LDHA, ACAT1, NPC1, ABHD14B, DYNC1H1, TMEM33, XPO7, CPSF6, ANP32B, RPS19, XPNPEP1, FUCA2, ASH2L, COPG1, GNB1, PCYOX1L, CCDC51, MSH2, LRPAP1, EXOC7, CCDC88C, PSMD2, CELF2, OS9, TUBB6, TMEM106B, CCT6A, TPM3, RPA3, DSG1, EIF4G1, TBCD, CTSE, PYCR1, NUCB1, CD9, TWF1, PARN, ATP6AP1, UNC45A, EEF1D, AHCYL1, EIF2B3, GAPVD1, AP1M1, DNAJC7, PSMC5, TMED9, PON2, CALU, NELFCD, PPIB, RAPH1, HSPA4L, MCCC1, PBXIP1, SLC25A1, MAP2K3, GRIPAP1, SEC24C, PEX1, DOCK5, ERGIC2, LSG1, RPL27, MAT2B, LMO7, WDFY1, ACIN1, ENTPD5, NSUN2, NUP88, GAA, PPIA, CTNNA1, USP5, EXOC5, TRMT10C, PXN, USP4, ABR, TIMM50, CIB1, PFN2, GCC1, SEPTIN9, MAN1B1, AIFM1, BCL10, ACLY, TPD52L2, PDCD5, USP33, TIMM13, AFG2A, TCOF1, PLIN3, TRIM2, PLS1, WDR37, DARS2, P4HTM, PCM1, SPECC1L, ACSL3, ELOB, BCKDHA, CLTC, KLC3, OLA1, HYOU1, CISD1, CANT1, CTSC, UQCRC2, LRATD1, FECH, ALDH3A2, SAMHD1, AHCY, MAN2A1, SLC25A6, TOM1L2, USP15, GCNT3, PTPRJ, SEC23IP, RPS8, EVI5, ATP5PO, GEMIN4, ACSL4, SCAF8, CAPN2, FKBP5, SPTLC2, SCFD2, ALCAM, ATP5PF, RPL12, KPNA3, DDOST, KLC1, HAUS8, EIF4A1, PDHB, ARG1, NARS1, GNAQ, WDR77, JUP, ATXN2L, ANXA1, HAT1, PFKP, HADHA, TUBB8, CCDC88A, TMF1, COPS3, TRIOBP, HOOK2, EPB41L2, UGT1A6, TGFBR2, CPT2, COMMD2, CERT1, MUC1, SLC25A3, ITGA6, DNAJA3, MAT2A, DPM1, HSPA1A, FASTKD5, BANF1, H6PD, RPLP1, RPS13, PSMB1, PARD3, RNF214, NUMA1, RPS11, HEXIM1, SELENOO, VASP, AP1G1, CTDP1, CEMIP, ADAM9, RPL32, POFUT1, HSPH1, LAMB3, CCT2, CPT1A, SRP72, ATP6V1G1, CNOT12, PALLD, ACTR1A, COPS5, PABPN1, KPNB1, MACC1, ATP5IF1, WRNIP1, SLK, PSMA3, ERMP1, LCN2, P4HA1, PUM1, MAN2B2, RPL13A, HNRNPL, TCEA1, EHBP1L1, HNRNPH1, PTP4A2, MAOB, FKBP4, IKBKG, COX7A2, TPM1, CTTN, DBN1, ACADM, HEATR3, GM2A, MRPL38, ANXA3, DHX38, DNAJC13, DHCR24, CASK, NDUFAB1, GALNT5, PDIA4, ERLEC1, CERS2, CALML4, SLIRP, BCL2L1, MTUS1, ANKHD1, NUP133, BSPRY, HSP90AA1, CST3, GNS, SERBP1, GOLPH3, TNIK, NAA25, TOR2A, HLA-C, CSTA, XRN2, ARL8B, RPS6, RPL28, ATP5F1C, GLA, SNX5, MDH2, LUZP1, RBM8A, HMOX2, SUGP1, EPB41L1, TIMM8B, EML4, GANAB, ARHGAP1, RILP, GTPBP3, ATG3, MSTO1, RAB3GAP2, TOR1B, NDRG3, PUS7, CTSH, TSPAN15, FASN, WTAP, IPO5, EIF4G2, AP1G2, CCAR2, NEK9, CAD, CAPG, AGR2, FAF2, CCT8, GET4, TIMM8A, S100A16, GCSH, ARHGAP5, ALDOA, DYNLL1, ANXA5, BTD, ATP2B1, DLG1, KARS1, CA12, SUMF2, NUP43, TMX1, USP47, GNB2, NONO, CD151, NUP107, SQSTM1, TRIM32, PHLDA1, PAFAH1B1, PYCR3, DSG2, VCP, COLGALT1, NAGK, RPS28, APOBR, RPL30, KTN1, LPCAT2, TFRC, STMN1, SF3A1, ACP2, SH3KBP1, MANBA, AFDN, G6PD, MUC5AC, TWF2, RBM47, PPM1G, CFL1, STRN3, ANKRD17, PRKDC, ASPH, HDAC1, PHB1, ABCF2, MVP, VPS37B, RPL13, NHERF2, EIPR1, VAPA, RPL17, CSNK2A1, CTNNA2, MYZAP, RCC2, NAGLU, HNRNPU, PDAP1, PDE4DIP, RAP1B, SPINT1, CTSZ, SPINT2, NUP54, HINT3, FTO, PSMB5, LMAN1, SORL1, CYP51A1, GTF2I, CAPN1, UBXN4, LAMB1, PHGDH, KIF21A, HNRNPF, PCNA, SRP54, TOM1, DENND4C, CAP1, MTCL1, MYO1D, GSKIP, MINK1, DHX15, YWHAZ, ESYT1, COPA, TLN2, RAB1A, KLC4, TPD52L1, DNAJA1, XPO5, HTATIP2, MIA2, ACAA1, FAM177A1, RDH13, CAMK2D, HSPD1, EIF6, NAP1L1, SCCPDH, COQ8B, DOCK7, FYCO1, YWHAE, FKBP14, ACOX1, LDLR, GOLGA1, VPS4A, EXOSC2, PIP4K2C, EML2, UQCRC1, TRIP10, SPTAN1, WWC1, SNAP29, GART, NME1, DIABLO, RAB25, RDH11, TJP1, MISP, POMK, PCYT1A, EEF2, SET, TPI1, EHBP1, POGLUT3, BLMH, BSDC1, TMED2, PEX5, TMED10, HK2, MICAL1, CPSF1, RPS4X, COPS6, S100A11, ESPN, RNH1, GNA11, GORASP2, EXOC1, RAB7A, HSPA13, CD46, PLPBP, CETN2, SEC16A, RAD23A, CRYBG2, CHP1, DYNC1LI2, PDCD6IP, NFKB1, SEMA4B, MAPRE1, ACBD5, DNAJB1, PSMB7, PPP2R2A, PPFIA1, SYAP1, VWA8, NUP214, LMNB2, NEO1, MYOF, GRWD1, DNAJC10, OSGEP, ABI1, RPL23, PRKAR2A, DNAJA2, RBM14, LRRFIP1, GCN1, RAB11FIP4, PSMB3, CD44, IMPDH2, YWHAQ, CTBS, RPL23A, RHPN2, EPHA2, B3GLCT, CD74, ATL3, PADI2, FADS2, RPL18, RTCB, SUGT1, PCMT1, WDR44, VDAC1, GLB1, LMNA, CA9, PDE12, MCCC2, S100A6, NAE1, SEC13, CPSF2, CYP1A1, CYC1, LRRC59, GAPDH, ITGB1, LAMTOR5, BPNT2, THNSL1, COQ6, CDC42BPG, DDX60L, RPS15A, EBP, RPL7A, PIP, NEU1, EXOC4, MUC2, ARHGAP29, EIF4A2, PSMC3, SND1, COMMD8, VPS28, ANXA7, SPPL2A, ARHGEF1, VARS2, PIK3AP1, CRELD2, PPP1CC, CINP, MCM7, PPP4C, HSD17B4, OPTN, GLG1, LPCAT1, CEP55, MARCKS, STK39, RNASET2, VWA5A, SPTLC1, BLOC1S4, LGALS3, PFKL, CDC123, SEH1L, APEH, TRADD, HOMER1, APMAP, HADHB, SDF2L1, PPP6R1, STK24, TIMP1, PRDX3, SF3B4, TUBB2A, TESC, EIF3F, AARS1, GPD2, ARCN1, GMDS, MCM3, LARS1, PRSS8, GYG1, CMC1, PSMA4, GFM1, GOLGA4, CPNE1, VPS33A, NFU1, ESYT2, PPP3CA, BLOC1S2, IDH2, LANCL2, NBEAL2, SSBP1, ITPR3, RAB10, ASAH1, GOPC, WARS1, MSMO1, ERP29, SUB1, C19orf25, EHD2, AGA, PKN2, CDH17, SDHA, TSN, WDR5, DNAJC9, PTPRF, CTSS, CSTB, CCT7, SRSF9, NIF3L1, SCPEP1, AHNAK, CD109, SAP30BP, EHD1, TJP2, EFNB2, CALR, COPE, TGM3, NOLC1, DNAJB11, SYNE2, EPS15L1, UBE2O, PFDN1, IFI30, PLA2G15, GATC, GGA1, SERPINB1, CAVIN1, ALG5, SERPINB12, EOGT, FOCAD, PRDX1, GALNT3, DYNLRB1, ERBB2, ATP6V1A, PSMD13, G3BP2, DDI2, PPFIBP1, AIP, HNRNPM, PRPF19, RAD23B, GEMIN6, CIAO1, DPP4, ATP5PB, COG7, CPSF3, RHOC, TGM1, PAPSS2, YAP1, BCL2L13, TRNT1, LNPEP, CDC42, GAN, RABGAP1, RABGGTA, PCCB, DPP7, HOOK1, SERPINB3, COX5B, CTSD, KIF5B, UFL1, EPHB2, CKB, IMMT, CAPZB, COASY, NUBP2, RPA1, SNX3, GINS4, ERBIN, SCOC, EPHX1, SNTB1, FGD4, CAMK2G, KIF16B, TRIM28, UGGT1, ITGAV, CCDC85C, PYGB, XPO1, LGALS1, BTF3, CEACAM5, SCARB2, TFG, HDGFL2, SEZ6L2, SPON1, CCDC6, FLNC, S100A9, SLC25A5, HTRA2, LPIN1, PLBD2, UTRN, SIAE, ELP2, TUBA4A, FNBP1L, SKIC8, RPS18, VARS1, ERAP2, L2HGDH, PSAP, KPNA2, UNC13D, CAPZA1, PPT1, PHB2, ATP6AP2, SLC12A2, GOLPH3L, EIF4A3, GLRX3, UGP2, MTHFD1, PSMD4, VSNL1, GGT6, ERH, PPP1R12A, TARS1, PLEC, UQCRB, S100A4, UBQLN1, IDS, NUDT5, TACC2, TUBA1C, TMPO, CALML5, PLD3, HMGCS1, DDX19B, OSBPL3, EIF4G3, CLUH, LAMC1, HSPG2, TPM4, COPZ1, HNRNPH2, PFN1, SGSH, FKBP8, NDUFA6, TNPO1, SRRT, NUDCD2, SEPTIN10, MST1R, H4C1, CDC37, HNRNPA2B1, VDAC2, CBX5, ANKRD28, DSTN, COPB1, BABAM1, TMEM214, AHNAK2, ELP1, TMOD3, PRDX2, BDH1, RCN1, P3H1, GCA, B3GNT3, P4HB, THRAP3, FAS, LETM1, RWDD1, MAPK1, EPB41L4B, ACACA, HSPE1, NASP, IARS2, TMT1B, FAM162A, MYH14, SERPINB8, EXOC3, NPM1, ELF3, LSM5, TUBA1B, GOLGA5, ITGB5, CDK5RAP3, SACK1H, LAMTOR1, CACYBP, GOLIM4, PAK2, TOLLIP, AP3B1, ASMTL, ACTN4, TUFM, CES3, YBX1, CRKL, HSBP1, LRRC70, POFUT4, EIF2B2, TBXAS1, PPP3R1, RPN2, MFN2, CSNK1A1, PAWR, ABCF3, BSG, COQ5, SUN2, UCHL5, HSPA8, NIPSNAP2, S100A8, CHMP7, ST6GALNAC1, EPRS1, AKAP13, RTRAF, HDAC6, CBX3, RBM10, YLPM1, MPRIP, PCDH1, PSMD3, SPTBN1, POFUT2, MRPL50, CTSA, PLOD3, RPL18A, TXLNA, DDHD2, DRAP1, EPS15, ECE1, EIF3E, CLINT1, MCM2, HEXB, ATP1A1, FLII, NAPG, MAX, NCAPH, SSB, AP1M2, QSOX2, B2M, AP3M1, CTSL, NT5C2, EIF4E, CYB5A, XRCC5, PTGES2, GRPEL1, UBE4A, GSTP1, POLR2A, GSDMA, CNOT1, PTPN1, PPOX, EXOC8, TPR, CHMP4B, AZGP1, STRN4, CRTAP, SRP14, CLSTN1, VTA1, PDCD10, ZNF207, GYS1, TBC1D4, RPL11, LASP1, MSH6, NAA10, TRIM25, STAT1, DFFA, ISYNA1, MLEC, NPC2, ENDOD1, MARCKSL1, VPS37C, SAFB, XPOT, PLAA, OPA1, SEPTIN7, CCT3, OGDH, SGTA, CTPS1, ARFGEF2, BZW1, CLTB, MYL6, SNX4, CLASP2, MYO1E, GUSB, FAM91A1, F11R, HSP90AB1, RHOA, CD320, PHLDA2, SLC25A24, SQLE, EDEM3, LAMA5, CKAP5, CDH1, POLD2, DNPEP, GTF2F2, GNAS, NRBP1, ETF1, PSMC4, PDP1, HLA-F, EMD, HOOK3, VPS29, SLC3A2, PSMD8, CTNND1, RABEP2, HCCS, EXOSC7, TRAP1, MICALL2, CIAO2B, RPS16, DDX17, ACSL5, PAAF1, TARS2, DDRGK1, ARSA, GFPT1, MCM6, SEC31A, DAG1, CALCOCO2, FRYL, RAB3IP, MGAT5, GSTK1, ADD1, ADPGK, HSD17B10, SCRIB, GBF1, NANS, ATP5F1B, EPPK1, TMED3, USP7, HLA-A, CRELD1, GCDH, CYP2S1, AK4, STRAP, RPRD1B, DR1, MAD2L1, CARM1, CPNE3, NACA, AP1B1, RUFY1, TJP3, CAT, PAM, ABHD6, RBM26, BLOC1S1, RDH10, STK26, RPL29, OGA, COL6A1, NDUFS3, PIN1, LAD1, LSM3, RABGGTB, SNX6, GLRX5, OSTF1, LPCAT4, RBM25, RBBP7, CNPY3, PSMD11, DCTN1, DHX32, FUBP1, PACSIN2, BCLAF1, NUP205, LZTFL1, MYCBP, EFHD2, UPRT, HDLBP, DRG1, BCCIP, PPIC, CCT4, GAK, VPS4B, GOLGB1, SNX9, ALDH18A1, USP24, TASOR, RALB, TINAGL1, EIF5B, KIFBP, SFPQ, PFDN6, TGOLN2, PLCB3, NDUFA8, KIF1C, DBNL, RFC4, CARS1, TRIM16, ABHD12, IGF2R, PFKM, ALG13, PLCD3, COQ3, ADAM10, IFT74, KLC2, HSD17B11, APP, RIC8A, CNP, ANXA4, MUC5B, HACL2, MSLN, RPL22, RETSAT, COMMD9, PML, HEXA, SSR4, UBA5, ERO1A, TMEM109, RBX1, XRCC6, TOR4A, CCT5, BIN1, CAPNS1, EEA1, SMPDL3A, EEF1G, SSRP1, ABCC1, GPX2, HSPA5, FASTKD4, PLOD1, CHMP1A, ZNF638, TOMM34, MEA1, LAMP1, HNRNPA3, TOMM22, LYRM7, CHD4, COMMD1, GPATCH8, MELTF, CCDC134, PRMT5, TBL1XR1, PFAS, NUCB2, POLR1C, CMPK1, PARP4, NUCLEOLIN, NUCKS1, CBX1, PCBP2, PABPC4, RPN1, FERMT1, HMG20A, S100A14, KPRP, UQCC2, FDPS, PSME3, RPS14, LRRC1, SRPRB, PSMD9, GPX1, RPL31, SCP2, MYO5B, ERN2, SKIC3, AFAP1, TMX3, ERC1, PSMA7, PSMB4, PSMD7, FAT1, ATP5F1A, BCAM, KIF13B, IDE, UBE2I, HSP90B1, BCAS2, DDB1, TLN1, DHRS9, USO1, EVPL, NUP62, ASF1B, ALDH1A3, MTMR3, TBCB, SNAPIN, TBC1D9B, NUP85, MTA3, EIF3B, NIPSNAP1, SORT1, BIRC6, RPL3, UGT8, YWHAG, NHERF1, COPS2, SH3GL1, NCSTN, HARS1, FBXO21, MMS19, POLE2, TCP1, TSNAX, PPP4R1, AGPS, CEACAM1, GDI2, VIL1, DDX1, SDCBP, VPS35, FNTA, HNRNPDL, TXNDC12, LRATD2, BCAP31, RAB1B, PCBP1, SUMO1, TUBB4A, ENPP4, FKBP9, ENY2, EIF4B, M6PR, ERLIN2, DCAF7, TOR1AIP2, COQ9, RTF1, HEPH, COX4I1, INF2, P4HA2, VBP1, ATP5PD, RPS23, MCM5, SUCLG2, POF1B, AIFM2, TCN1, NEMF, AIMP1, SSH3, TXNDC5, ANKFY1, SYNJ2BP, BUB3, RPS6KA1, LAMC2, TRIM33, DCPS, APLP2, LAMA1, ELAC2, COMMD3, RPS7, HSPA4, PFDN5, RPL34, RPAP3, HSD17B12, KRAS, GTPBP1, HID1, AKAP8L, NDUFS1, GRHPR, RAB14, NDUFAF4, NDUFAF2, ENAH, SRP68, ALG1, DPP3, SDHB, PDIA6, SERPINB6, UGDH, HAGH, TKT, SYTL1, UCHL3, ADGRG1, RTN4IP1, RPL10, DLD, USE1, VPS13C, EIF3I, CSE1L, VPS26A, TARDBP, TSLIG3B, ANKRD22, PRMT1, RPL4, AFG3L2, ARL2, RAN, GCC2, YWHAB, RANBP1, ECPAS, C1QBP, KGD4, ABRAXAS2, MCM4, HSPA9, OGFOD3, RPS2, CCDC32, NAGA, SEC23B, SKP1, TPP1, MAPK3, RPL9, RPL38, KPLCE, MYO1B, RPS5, PPAT, RPL27A, SEC24D, LGALS3BP, LRPPRC, IPO4, BICD2, SIL1, NAA38, TMED4, LGMN, ECM1, STAT3, RNF40, TRIP12, EEF2K, CELF1, NDUFS2, UMPS, ATP5F1D, HSPA14, COPB2, PPP6C, CAPZA2, MYO1C, GOLM1, HSDL2, KRT18, ZC3H15, SFN, UPF1, IQGAP2, SDF4, EDC4, CDC42BPB, BAG6, RELCH, CLIC1, NUDC, DHX9, TXN, TTC9C, NSF, CUX1, RANGAP1, PTBP1, GPHN, MMP15, DEK, PCSK9, ABCD3, GSPT1, ARFGEF1, FRAS1, GIGYF2, ITGA2, ATP1B3, TOR1A, ATP2A2, MYO6, RPL7, PTGES3, PSMD14, DSC1, NOL3, TSPAN8, PPP1R7, PSMD6, EXOC2, MAD1L1, UFSP2, DNM2, ARHGEF2, EHD4, FUCA1, STK3, LLGL2, CEACAM6, SUCLA2, PTK7, CD99, MID1IP1, PPP2R1A, STIM1, SEC23A, RAD50, SLC1A5, AKAP1, RACK1, UBL4A, PGK1, PCMTD1, ECHDC1, CCDC186, CLIP2, RING1, DIAPH1, TOR1AIP1, ALDH2, ATXN10, LSS, NID1, L1CAM, ACBD3, GINS2, MRPS22, RPS3, HNRNPH3, CTBP1, LDHB, LIG1, DYNC1I2, GET3, RPL21, PLXNB1, DNASE2, ITGB4, NDRG1, GRN, FKBP7, GRSF1, FDFT1, F3, GPA33, TRIP13, MCFD2, NELFE, PPP6R3, RPS20, POR, UBXN1, ACAD9, LY75, PLXNB2, RRM1, CAPRIN1, BAX, CLIP1, NUP155, LARP1, PGRMC1, AARS2, PCYOX1, OCLN, ADAM15, SERPINB2, NUDT21, STXBP3, MKRN2, KRT2, BORCS5, RPL19, CHERP, ADGRG6, MALT1, LMAN2, GAS6, NAA20, DPYSL2, EEF1B2, PFDN2, DGKA, SERPINH1, PRDX6, HAX1, CYB5R3, SARS2, BORCS7, FHL2, LAMP2, CTSB, TTC1, ATRX, EIF5, RABEP1, COG2, NFS1, DCP1A, MYH9, ILF3, SUMF1, CORO1B, APPL2, IMPDH1, ACADVL, AFG2B, MIA3, PPM1B, RANBP3, IPO9, TTC19, RBBP4, PRKAG1, RMDN3, MOGS, ERP44, GALE, TIA1, PRDX4, RPS21, UBA1, MET, ATL2, ACSL1, THUMPD3, PTPRK, SDF2, POLE3, LARS2, PLOD2, EIF3A, ACTG1, RAB3D, NIBAN2, LRP1, NECTIN2, FTH1, PPP2R5E, HSPB1, PSMA5, GOLM2, UBR2, ANXA11, SNRPF, VSIR, GNAI2, TRIP11, ACTR2, ENO1, GID8, RPA2, LAMTOR3, PATJ, SPAG9, CTTNBP2NL, ROCK2, IARS1, IQGAP1, GBA1, GNE, ALG2, DNAJC3, VPS35L, PDCD6, PSMA6, GOLGA2, AHSA1, THOC3, FABP5, CCDC22, TSG101, OSBPL8, MANSC1, PCCA, HLA-B, FABP1, ZW10, PPP1CB, FXR1, NCEH1, ARIH1, DCTN2, SEMA4G, ZPR1, TUBB4B, AP3D1, RPS3A, RPL5, ANXA10, CREG1, FAM114A2, ABCF1, GMPPA, ENPP5, PICALM, JMJD8, ETFDH, YARS1, AP3S1

Column: mmc2.xlsx-LCMSMS_experiment-Unnamed_16
Caption: stem cells and 119 proteins in differentiated cells (t test, p value < 0.01; **Table S1**)  Table S1. LC-MS-MS Experiment to Identify In Vitro hCOSC-Enriched Proteins
Genes (1891): CCDC47, RHOC, PSMD12, CORO1B, AHCY, COL6A1, ENY2, PIP, PBXIP1, ANKHD1, RNF20, PIN1, KPLCE, RPL34, S100A8, P4HTM, PHGDH, LDLR, GLB1, NT5C2, COX5B, IFT74, PHLDA1, EXOC4, PTGES3, HADHA, CPSF3, EXOC8, NELFE, YBX1, TIAL1, MATR3, RPAP3, IARS2, SCO2, LMAN2, RPL8, NUCKS1, PACSIN2, TRIP12, DLST, COPG1, ATP2B1, CD109, DNAJA1, DHRS7, TGFBR2, EIF4G3, CDC123, ANXA10, NSDHL, LDHB, EIF3B, CTDP1, APPL2, RPL11, UPRT, GUSB, STMN1, SHMT2, TSN, ARHGAP5, RUVBL1, PPIC, SSH3, UGP2, MYCBP, DCAF8, TUBB6, SKIC3, RACK1, PRCP, TACC2, PRKAB1, MUC5B, DSG1, RPL29, GGT6, PDIA4, YWHAQ, S100A11, RAB5C, NDUFA8, RNF40, GDI2, KPRP, GALNT3, HARS1, TMPO, AARS2, TBCD, DDX17, ATP1A1, COMMD8, EEF1B2, IMPDH2, OTUB1, PSMA7, ITPR3, HDGFL2, PLOD1, TNIP1, AKAP13, SLC27A2, NCAPH, CCT2, QSOX1, ANXA3, GYG1, PLOD2, ANXA1, HM13, VWA8, KIF21A, STIP1, RMDN1, WDR77, NOB1, SPTLC1, L2HGDH, TMEM109, RPS16, ATP5F1C, SDF2L1, RETSAT, DNAJC10, TMX1, RPL28, SACK1H, MRPL50, PDAP1, RANBP1, COQ5, FUCA2, USP4, GNPAT, OGA, PRKAR2A, APLP2, SF3B3, RPL15, CALML5, SGTA, ATP6V1B2, JMJD8, CCDC88A, ABHD6, TPM4, CACYBP, ENTPD5, NECTIN2, DRAP1, OPA1, NIPSNAP1, ATRX, ACSL1, CCDC88C, PSMC3, GTPBP1, RBM26, PCYOX1L, FRYL, S100A16, SEPTIN7, LY75, GAPVD1, MSH6, DYNC1H1, DDX1, RPS18, ACSL5, CBX1, BCAP31, TRMT10C, XPOT, GALNS, CTNNA1, PPAT, RPL10, PPP1R7, RPS4X, PALLD, CALCOCO2, CAVIN1, ZC3H18, PSMA6, DNAJB11, PSMD1, GBA1, FADS2, CPT1A, BABAM1, MCM5, ENO1, TMED9, HNRNPL, RPS6, NUCB2, MAPRE1, UGT1A6, ADAM10, TJP2, ASCC2, STK39, NUP155, RPL27, NUP205, CCDC22, STUB1, SDHA, MET, RBM10, DGKA, PELO, STXBP3, COPS5, NBAS, RABGGTA, S100A14, B4GALT1, CTNND1, HDAC6, RDH13, CNOT12, FAT1, EPB41L2, DAZAP1, NUP43, BTF3L4, CIAO1, BSPRY, PSMC2, TXNDC12, ERP29, SAFB, COPB1, ACAA1, AKAP8L, BAX, OGFOD3, ERO1A, FAM114A2, MANSC1, ELOB, TGM1, DENND4C, QSOX2, SUCLG2, TLN2, DOCK7, DDX3X, POF1B, ADPGK, VDAC2, HSPB1, EIF5, TRADD, PSMA4, FDFT1, PSMD5, RPS3A, CYP2S1, NUBP2, LRSAM1, PLCD3, MYO5B, EDEM3, SEC23IP, TBXAS1, AHSA1, TCF25, TESC, HK2, PHLDA2, TF, HSPE1, MALT1, RILP, GOLM2, CAMK2D, NDRG1, GFPT1, MACC1, ARL6IP5, EIF3I, HNRNPK, ACTN4, WTAP, COMT, MRPL46, SRP72, SFPQ, ACIN1, MARCKSL1, YJU2, FTL, PSMD8, HSPG2, DDI2, HEPH, EEF2, ERN2, LIG1, COMMD1, ABCD3, GPD2, PCDH1, RPL23A, AP1S1, MAX, SEH1L, VDAC1, ESYT1, NDUFAF2, PPT1, ARG1, GOLPH3, COMMD9, TPM1, ZYX, THUMPD3, UTRN, UBA3, DNASE2, ABR, PFKM, POMK, SYAP1, RBM14, MYO6, PCBP2, DNAJC7, GLRX3, FBXO21, NELFCD, LCN2, ATP5PF, YWHAG, NHERF2, CTSH, DPP4, KIF1C, MISP, MSTO1, RBM47, GTPBP4, RAD50, CNPY2, OCLN, AFG3L2, CYC1, DEK, CMPK1, CD44, MAP4K4, RPLP2, CCT5, DYNC1I2, MOGS, ANKRD17, SQLE, GSKIP, MID1IP1, TST, STRN4, ASPH, PLOD3, SRP54, ZPR1, DYNLRB1, DCK, ADAM15, ATP2A2, VIL1, PA2G4, KLC1, CHMP4B, CMC1, PPP1R12A, ALDOA, ASAH1, MSLN, VPS26A, HPCAL1, CKB, HUWE1, DDRGK1, NUP133, COL17A1, GOLGA5, PFN2, SUMO1, PTPRK, P3H1, AFG2B, RPL18A, NASP, PSMB7, HEXB, SRP14, HAT1, RPL27A, FRAS1, ADGRG1, TTC19, EIF2B2, PKP2, LMNA, P4HB, EHD1, GOLM1, MMP15, RCC2, PABPN1, COX4I1, CRELD1, TUBA4A, PDIA6, MINK1, NSUN2, PCM1, AP3M1, PSMB3, GLG1, PPP3R1, AP1G1, HSD17B12, LAMB2, HMOX2, OPTN, CGN, TARS2, TOMM22, TTC1, ALDH3A2, GMDS, DDB1, SDF2, TXN, GEMIN5, PDCD6IP, CA9, KDM3B, NID1, NUP54, GIGYF2, TASOR, NUDCD1, GAK, SH3KBP1, CDK5RAP3, ALG5, SACM1L, RBM25, CST3, MYL6, ERLIN2, PRDX6, ERAP1, COPS6, CCAR2, TRNT1, LLGL2, PPP4R3A, HSD17B11, MAN2B1, PLBD2, ELP2, GPA33, KTN1, MFGE8, PCMTD1, CAPZA2, TRIM2, PPM1G, CUL2, TOM1, GNA11, SEC16A, COQ8B, CTPS1, HNRNPH3, EFTUD2, EPPK1, CDH3, DCAF7, ABHD14B, COPA, AP1M1, RHOA, MSH2, LRATD1, VAPA, CPSF2, SNAPIN, F3, PFN1, ERC1, TRIP10, CAMK2G, ATL2, ATP6V1G1, NFKB2, EEF1D, RPS6KA1, FKBP15, HSP90B1, SRRT, HOOK2, CDH1, SUGT1, FKBP5, PPOX, TUBB3, SNX3, PSMD9, IDS, SAP30BP, OSGEP, GLRX5, GRHPR, CES3, MYO1B, HSPA8, CISD1, G3BP2, GOLGB1, IQGAP1, RPS28, KLC4, IPO4, LAMTOR3, FLNB, EIF4G2, GNS, AHNAK2, NAGA, IDH2, TGM3, NAPA, GAS6, MSI2, LNPEP, CARM1, SLC25A5, NFS1, UCHL3, FHL2, SNAP29, POLE2, HYOU1, MYO1D, VPS4B, RPL14, CD9, LGALS3, LUZP1, LSM3, MMS19, GALE, HAGH, RAB10, SDF4, SRPRB, CSE1L, PRKAA1, IKBKG, PRDX1, NHERF1, TBCB, NDUFS3, PIK3AP1, ATP1B1, RAB1B, PPP2R2A, MICAL1, COMMD2, SPTBN1, GGH, RPL24, MKRN2, CRKL, PPP1CA, HSPA13, RPL30, LAMP2, ACACA, HSD17B10, FKBP14, LETM1, PDHB, RPS13, TOR1A, HADHB, PAM, ATP1B3, POLD2, MAN2B2, PC, NUCB1, EMD, PLIN3, PSMD7, COQ9, HSPA14, SEC23A, APEH, ERBB2, GAN, SUN2, DFFA, TSLIG3B, FASTKD5, HNRNPA2B1, FGD4, USP7, ATP6AP1, PDP1, LRPAP1, PPFIBP1, TARDBP, VPS35, VWA5A, CBX5, RPL7, RTCB, GRIPAP1, PRADC1, FLII, HGS, AFAP1, RAB18, MRPS22, RPA3, RDH11, RPL32, RAB3D, GTPBP3, SDHB, RPA2, AARS1, RBBP7, KLK6, SNX1, U2SURP, TIMM8A, PAK2, RPL19, SPAG9, MELTF, CPT2, MCFD2, GOLIM4, WDR37, MESD, BSDC1, EVI5, HMGCS1, PRKD2, PKN2, HNRNPA3, MTDH, UBA1, KIF5B, RFC4, SNX4, PFKL, TIMM13, SSB, SPINT1, NUMA1, ERGIC2, SEC31A, PDE4DIP, USP9X, EHD4, PXN, NUDCD2, CETN2, PYCR3, EXOSC2, STK3, ALG1, GCC2, TCP1, HNRNPM, ARFIP1, PSMC5, TBC1D4, CPSF6, GRB2, CCDC51, EPHB2, NONO, KIFBP, WDR5, CCDC6, NUDT5, MIA2, ERH, NAPG, OLA1, EIPR1, EHBP1, HCCS, PSMC6, TRIM33, MAN1B1, MAN2A1, TTLL12, ANKRD28, TIMM44, UFL1, SUCLA2, MCCC2, CEACAM5, NACA, ZNF326, PARP4, RUFY1, RNF214, ADGRG6, DSTN, NAA25, UGT8, PCCB, UBR2, TCEA1, RAB3IP, OSBPL3, BZW2, G6PD, GAPDH, EIF4G1, EIF3A, CTSS, MCM3, NEK9, HSPD1, PTBP1, POFUT1, STIM1, ADD3, NAGK, SF3A3, ARHGEF2, MLEC, MYH14, GSPT1, SEMA4G, EIF3E, HSP90AA1, PSMA5, TPM3, ANP32A, TUBA1B, EPRS1, LAMA1, ALDH18A1, GNAQ, PLS1, GSDMA, CEACAM1, ARHGAP17, THNSL1, TRIM16, API5, MYH9, PTP4A2, PTK7, RPL38, ITGA3, SAMHD1, WARS1, TARS1, HSP90AB1, RPL13A, VILL, CSDE1, ACTR2, EHD2, BIRC6, EIF4A3, NEMF, MAP2K3, NELFB, DCTN2, ASH2L, GATC, UBR1, RPL7A, ERAP2, RPS12, EPHA2, CHP1, SUGP1, GCSH, KARS1, RAB14, ABCF1, PCMT1, PLA2G15, DDR1, CAPG, UQCRC1, NIPSNAP2, GINS2, SLC44A1, RABGAP1, PLXNB1, MVP, SF3B4, PSMD3, COPE, SHTN1, NDUFA6, NDUFS2, DPP3, GM2A, EXOC3, RTN4, S100A10, SEPTIN9, DLD, NUDT21, TPR, P4HA1, MYO1C, MYOF, USP33, DARS2, GSTK1, CAPN2, SLC25A11, VPS33A, ARL8B, FKBP8, EPHX1, NAP1L1, SEPTIN10, EEA1, AP3S1, CHERP, FDPS, KIF13B, CTTN, YWHAZ, HSBP1, CAST, PDE12, XRN2, XRCC6, MIA3, NPM1, LSG1, PSMC1, S100A6, BSG, ZNF638, UNC45A, TBL1XR1, STOML2, TGOLN2, AP1G2, RBX1, SFN, IMMT, S100A9, PTPRJ, RPL5, TOLLIP, ESYT2, SLC39A10, BCAM, WRNIP1, PLEC, PPP6R3, CREG1, XPO5, NIF3L1, MCAT, COPB2, STAT1, FASN, SCP2, WWC1, RAB3GAP2, ATP5F1D, UBR4, UCHL5, IGF2R, CSTA, AP3B1, VPS37B, LRRC59, PSMA3, EFHD2, NIBAN2, RPS23, RPS24, TAP1, LRRC1, CLSTN1, MTCL1, NDUFS8, MAP4, POLR2A, GID8, CELF2, H6PD, RPS5, RBBP4, GLYR1, VAT1, ATP5F1B, RPL22, AIFM2, WASL, FKBP9, GSTP1, RPA1, LGALS3BP, IPO9, FKBP4, TINAGL1, DHRS9, ALDH2, SKIC2, RAN, BIN1, NAA10, GTF2I, CALU, TRIM28, CLUH, UACA, IDE, CDC42BPG, RPL21, FAM162A, HSPA4L, VPS35L, SKP1, B3GLCT, ESPN, SF3A1, TUBB4B, ATP5PO, ABCC1, RABEP1, TXLNA, CPNE3, RABGGTB, FUBP1, PABPC4, PDXDC1, CELF1, ECM1, SCARB2, SCAF8, NUDC, POGLUT3, ASMTL, ABI1, CINP, CTNNB1, MAOB, ECHDC1, LGALS1, LAMP1, PIP4K2C, CAPZB, SPON1, ENPP4, LMNB1, ANXA5, BORCS5, NFU1, SNRPF, DDX19B, ARHGAP29, DR1, VSNL1, RPL18, ITGB4, CRYBG2, CYP1A1, HEXA, EFNB1, LARS1, HOOK1, APMAP, UBA5, SCOC, NUP85, PRDX4, VPS29, CCT4, AFDN, SRP68, NPC2, TMED2, M6PR, YWHAB, TIMM50, IMPDH1, DOCK5, ERLEC1, CAP1, AP1M2, NCLN, GOLGA2, DHX9, PPP1CB, XPO1, SET, SSBP1, BCL10, PSME3, PON2, DNAJA3, UBA6, ACSL4, GBF1, LGALS4, EML4, CCDC134, RARS2, ALDH1A3, CPNE1, PAWR, OSBPL8, CHD4, SEC24D, PFKP, APP, TMX3, PPM1B, EPN1, HSPA5, MST1R, PCSK9, PHB2, CARS1, NARS1, NUP160, EIF6, SYNCRIP, CPVL, HNRNPD, RARS1, PLAA, ATP6V1A, ACADVL, UBE2O, L1CAM, CLINT1, VTA1, ELF3, RPS7, USP15, RANBP2, CIAO2B, CASP14, RANGAP1, FAS, DAG1, CANX, PICALM, ZC3H15, RNASET2, LRG1, SDCBP, ALDH1B1, PGRMC1, C1QBP, RAB1A, PPL, RPS15A, SQOR, SH3GL1, TOR4A, TIMM8B, YWHAE, NDRG3, GEMIN4, DHX38, VARS2, PSMD13, ZW10, ALKBH7, SUPT16H, USO1, PARN, SLIRP, PLD3, EIF2S1, ECPAS, GNB1, DIABLO, EPB41L1, FNBP1L, CLIC1, CTNNA2, HNRNPF, GOLPH3L, SRP9, ARCN1, PTPRF, COLGALT1, TOR1B, STAT3, BCL2L13, KRT18, SSRP1, KGD4, PFAS, RPS3, SPINT2, BLMH, MGAT5, CTSZ, PPFIBP2, TUBB, NDUFS1, FLNA, ABCF3, ATP5IF1, SELENOO, GYS1, NAE1, EIF3F, TNPO1, ITGA6, CNP, CCT7, SERPINB6, GOLGA1, REEP5, TMED4, MUC2, SPTAN1, CDH17, NEU1, SCFD2, YLPM1, FTH1, ADAM9, GET3, LARP1, PRPF31, LRRC70, FABP5, PSPC1, ERBIN, LRP1, NAA38, SUMF2, PTGES2, PPP2R1A, CTSC, CTSA, BZW1, PPIB, RABEP2, PCYT1A, MAT2A, HSPA1A, LMO7, TAF15, DDOST, MARCKS, RAB7A, TUBB2A, MAD2L1, BANF1, RCN2, IPO7, POLR1C, LSM5, ABHD12, VCP, PSMA1, STRN3, EDC4, DNAJC9, RRBP1, COQ3, CNNM4, LRRFIP1, PPP6C, HSD17B4, SNX6, CCDC85C, ENAH, BLOC1S1, CD151, TMED10, HNRNPH2, USP47, LRPPRC, LAMB3, TPD52L1, COX7A2, CKAP4, SYTL1, TMOD3, ERP44, PDCD5, RING1, NUP214, PPP3CA, TUBA1C, MCM2, KPNA3, MYZAP, LONP1, FABP1, ANXA7, GOPC, DPM1, BCL2L1, RAD23B, EPCAM, RPS19, NAA20, STK26, MUC5AC, XPNPEP1, EIF4B, XRCC5, PRDX2, RPN1, ST6GALNAC1, RPS8, SIL1, MFN2, MSMO1, PFDN1, INF2, PSMC4, CDC37, PSMB4, UBXN1, RALA, VPS28, GGA1, TSPAN15, S100A4, ETF1, COX5A, UNC13D, LPCAT2, AZGP1, HTATIP2, PSMD2, NCSTN, B2M, PAAF1, PRDX3, TOR1AIP1, TMEM33, LPCAT4, RTN4IP1, MTHFD1, TBC1D9B, CPD, TFG, LARS2, GMPPA, ZNF207, LAMTOR5, ARFGEF2, UQCRC2, GNB2, CSNK1A1, ROCK2, FXR1, TFRC, EOGT, SNTB1, AIMP1, ALG13, SQSTM1, KRAS, EZR, RANBP3, CLTB, UBE4A, CTBS, RPL6, CAND1, CTTNBP2NL, ANKFY1, ANP32B, RPS25, SERPINB3, RAB11FIP4, TRIM32, MUC12, LZTFL1, CTSL, DHCR24, BDH1, RAPH1, THOC3, RAD23A, PYCR1, BICD2, PLCB3, PIH1D1, AIP, SGSH, RPRD1B, PDZD8, VPS4A, ATXN10, ETFDH, HDGF, CAPRIN1, UBL4A, SEMA4B, IPO5, LASP1, CDC42, TMF1, FERMT1, SERPINB8, PAFAH1B1, TSNAX, RUVBL2, HSPH1, DIAPH1, USP5, COG2, RPL17, ICA1, FAM91A1, FUCA1, AIFM1, EEF1G, CCDC186, H4C1, TSG101, RPL9, CSNK2A1, PPP1CC, CD74, RCOR1, TRIP13, MAD1L1, NUP88, LAD1, GALNT5, PPP4C, UBR7, KPNA2, GINS4, PRSS8, ECE1, GNAS, PSME1, GIPC1, SMPDL3A, VSIR, HNRNPH1, COMMD3, SLC12A2, BORCS7, SLK, TNPO3, GAA, GANAB, MTA3, MEA1, SLC25A1, UQCRB, ARFGAP1, VCL, PCNA, CBX3, ASF1B, NMI, SPTLC2, DBNL, PUM1, SLC25A24, CAD, CYB5A, CTNNBL1, PLXNB2, CPSF1, MRPL38, BUB3, SEZ6L2, USE1, PDCD6, POFUT2, SEC13, TMED3, EIF2B3, DNPEP, PCYOX1, MANBA, ILF3, MICALL2, ACBD3, TRIOBP, SH3GLB2, LAMTOR1, HSPA9, TCN1, SYNJ2BP, RPS11, ACTG1, LAMC2, GOLGA4, MINPP1, CLTC, ARSA, PDCD10, AHCYL1, TUBB4A, DCPS, HNRNPU, PIGR, CEP78, BAG6, PPP2R5E, CHMP7, AGA, AP2A2, CDC42BPB, MTUS1, EIF4A2, RALB, LARP4, DNAJA2, BPNT2, DDX60L, RPN2, PANK4, THEM6, ATL3, PPIA, UQCC2, SNX5, CAT, ARFGEF1, SPPL2A, ACAD9, RELCH, CTSB, CYB5R3, BCLAF1, WDR44, BTF3, RPS9, CCT8, SERPINB12, PSMB5, RTF1, YWHAH, SF3B5, PRKDC, PFDN5, NPC1, DSG2, EPB41L4B, P4HA2, ACLY, ENDOD1, PABPC1, EXOC2, KHSRP, RCN1, PFDN2, SND1, SKIC8, NUCLEOLIN, CES2, HEATR3, SEPTIN11, CLIP2, TIA1, NBEAL2, LMNB2, CYP51A1, RAP1B, TMT1B, CANT1, AFG2A, RPLP1, DDX6, TJP1, PSMD4, RPS21, TMEM106B, VASP, GPX1, CAPNS1, RAB3GAP1, GCC1, ANXA4, HID1, NSF, FAF2, HAX1, NDUFAF4, DYNC1LI2, COPS3, ARL2, RPS2, TXNRD1, POLE3, EBP, DSC1, CNOT1, CAPZA1, FECH, PML, SYNE2, TIMP1, OS9, DRG1, RPL4, EVPL, HNRNPDL, HSDL2, SRI, CLASP2, CA12, SF3A2, GORASP2, TRAP1, FAM177A1, RPS20, CNPY3, NOLC1, TPP1, GPX2, PRPF19, ACP2, POFUT4, COQ6, HDAC1, USP24, HNRNPUL1, SCPEP1, TNIK, PPID, ST14, PPFIA1, AP3D1, CYB5B, UFSP2, AHNAK, ERMP1, MAPK1, RAB25, SERPINH1, GRPEL1, IQGAP2, KIF16B, STRAP, TUBB8, SLC25A6, XPO7, UBQLN1, AGR2, NRBP1, TPD52L2, COASY, SAE1, BAG2, CHMP1A, PATJ, GET4, FOCAD, PPP4R1, MCM4, VPS13C, PSMD14, TRIM25, AK4, UMPS, ACADM, TTC9C, YAP1, PSMB1, ALCAM, EFNB2, PLPBP, SEC23B, HOOK3, DNAJB1, TWF1, GFM1, BCCIP, AGPS, OGDH, SRSF9, CRELD2, ANKS1A, FLNC, PFDN6, VARS1, SSR4, GCN1, KRT2, CSTB, TPI1, MAP7, LAMA5, FNTA, RPL3, TUFM, CD320, THRAP3, ISYNA1, GEMIN6, TAF9, KLC2, LANCL2, BTD, TOM1L2, RBM8A, MUC1, HTRA2, PDIA3, SNX2, PRKAG1, MYO1E, CCT3, PSMA2, KLC3, AKAP9, LRATD2, DNAJC3, SUMF1, ACBD5, MAT2B, TJP3, USP10, ATG3, RWDD1, ITGAV, ALG2, SLC25A3, BCKDHA, DHX32, OSTF1, CTSE, HMG20A, EIF5B, DBN1, ELOC, RTRAF, IFI30, ATP5F1A, MAPK3, MPRIP, RPL10A, HNRNPAB, GSDMD, PUS7, EEF2K, UBXN4, NME1, LRBA, GLA, PRMT5, TOR1AIP2, LAMC1, MCM7, PSMD6, ANKRD22, BCAS2, STAM, LIPA, DYNLL1, GCNT3, GTF2F2, CEP55, PCCA, MDH2, EXOC5, ACTN1, NEO1, NDUFAB1, IARS1, PEF1, F11R, EXOSC7, DCTN1, ABRAXAS2, TOMM34, PPP6R1, CAPN1, UBE3A, ILF2, HACL2, EML2, DPP7, PCBP1, RPL23, CERT1, EPS15, CASK, CFL1, RPL12, CALML4, LIMA1, GRN, HEXIM1, TLN1, ABCF2, EGFR, LGMN, PAPSS2, RIC8A, HDLBP, PSME2, GDA, CTBP1, CALR, NUP62, PHB1, TWF2, EPS15L1, PEX5, RPL31, LSS, RRM1, STK24, FASTKD4, STAM2, PSMD11, RMDN3, TEX264, GPATCH8, LPIN1, VBP1, MYO1A, ITGA2, GRSF1, GPHN, POR, COPZ1, EIF4E, SRPRA, EHBP1L1, WDR12, MTMR3, PADI2, SERBP1, OSBP, ARHGAP1, NCKIPSD, CEMIP, ELP1, GNAI2, FTO, AP1B1, SCRIB, SARS2, CIB1, CRTAP, HAUS8, CD46, FKBP7, COPS2, LPIN3, ELAC2, CCDC32, ACAT1, EXOC1, ACSL3, RDH10, NUP107, PSAP, BLOC1S4, LPCAT1, SLC1A5, GNE, PTPN1, NAGLU, ACTR1A, UBE2I, MCCC1, SIAE, DNM2, GART, RHPN2, GRWD1, LMAN1, NHLRC3, DLG1, GCDH, NOL3, ARIH1, UBE2Q1, RNH1, UGGT1, GCA, ITGB5, UPF1, DCP1A, ANXA11, TXNDC5, PARD3, RPL37A, LDHA, YARS1, HSPA4, RPL13, CTSD, SPECC1L, CERS2, PEPD, UGDH, ACOX1, TMEM214, PEX1, ENPP5, ATP5PB, ITGB1, DDHD2, NFKB1, PKP3, NCEH1, DDX39B, ABCC3, B3GNT3, SCCPDH, DPYSL2, DNAJC13, CD99, WDFY1, CUX1, EXOC7, FYCO1, EIF4A1, APOBR, SNX9, HINT3, PRMT1, ARHGEF1, ACSS2, SERPINB2, SLC3A2, ATP5PD, AKAP1, DSP, KLK10, SORL1, TOR2A, PYGB, CLIP1, VPS37C, KPNB1, ATXN2L, TRIP11, BLOC1S2, COG7, TSPAN8, JUP, TCOF1, SUB1, MCM6, CEACAM6, SORT1, SERPINB1, C19orf25, TKT, SEC24C, COPS4, NANS, RPS10, MUC13, HOMER1, CKAP5, CCT6A, LAMB1, ATP6AP2, PGK1, DHX15, CAPS, LYRM7, ADD1, RPS14
